Paper: PMC12662787
Gene lists read by software from the paper's tables and supplementary files (Rummagene). Names were converted to human gene symbols, whatever the organism studied; row order is not kept.

Column: BRB3-15-e71098-s001.csv--ABCC13
Genes (189): ABCC4 ABCG2 ACKR1 ACSM3 ADIPOR1 AHSP ALAS2 ALDH5A1 ANK1 ANKH ANKHD1 ANKRD9 AQP1 ASCC2 ATAD5 ATP1B2 BAG1 BBOF1 BCL2L1 BLVRB BPGM BSG C9orf78 CA1 CAPN5 CAPRIN2 CARM1 CCDC122 CCND3 CDKL1 CHAF1A CLIC2 COX17 CR1L CTNNAL1 CTSE CYBRD1 DCAF12 DDIT4 DMTN DNAJA4 DNAJB2 DNAJC6 DNASE1L3 DPCD DPM2 DSP E2F2 EPB41 EPB42 ERFE ERMN FAM117A FAXDC2 FBXO7 FECH FIS1 FKBP1B FKBP8 FLACC1 FOXO3 G0S2 GATA1 GLRX5 GMPR GNA12 GPR146 GSPT1 GUCD1 GUK1 GYPA GYPB GYPC H4C5 HAGH HBD HBM HBQ1 HBZ HEMGN HEPACAM2 HMBS HNRNPU HTR2B IGF2BP2 ISCA1 ITLN1 JAZF1 KEL KLF1 KLF2 KLHDC8A KRT1 LILRA4 LYL1 MBNL3 MICAL2 MIMS2 MKRN1 MXI1 MYL4 MYO10 NARF NEDD4L NME4 NME9 NPRL3 ODAD4 ODC1 OSBP2 PAQR9 PBX1 PDZK1IP1 PHOSPHO1 PIGC PINK1 PIP4K2A PIP5K1B PITHD1 PLEK2 PPDPF PSMF1 RAB2B RAD23A RBM38 RBM6 RFESD RHAG RHD RILP RNF10 RNF123 RNF182 RPIA RPS24 RUNDC3A SELENBP1 SESN3 SFRP2 SHARPIN SHISA4 SIAH2 SLC14A1 SLC25A37 SLC25A39 SLC2A1 SLC38A5 SLC4A1 SLC6A8 SLC7A5 SMIM1 SMIM24 SMIM5 SMOX SNCA SOX6 SPTA1 SPTB SRRD ST6GALNAC4 STRADB TAL1 TBC1D22B TCP11L2 TENT5C TFDP2 TGM2 TLCD4 TMCC2 TMEM86B TMOD1 TNFRSF21 TNS1 TRAK2 TRIM10 TRIM51 TRIM58 TSPAN5 TSPAN7 TSPO2 TUBB2A USP12 VCF1 VWCE XK YBX1 YBX3 YOD1 YPEL4
